Gene lists read by software from the paper's tables and supplementary files (Rummagene). Names were converted to human gene symbols, whatever the organism studied; row order is not kept.

Genes (83): KAT6A, MAP2K6, PML, LMNA, CALR, MAPK8, ATM, YBX1, SLC30A10, MAPK10, CDK2, MAPK11, KAT5, TBX2, BMPR1A, ARG2, MAGEA2, IGF1R, NPM1, PNPT1, MAP2K7, WNT16, VASH1, WRN, ABI3, TP53, NSMCE2, TBX3, PLK2, TERF2, PAWR, CDKN2A, BMAL1, TWIST1, CGAS, MAPK14, MAGEA2B, SRF, FBXO5, NEK6, HRAS, MAP2K1, TERT, MAP3K5, NUAK1, SMC6, OPA1, YPEL3, RSL1D1, ABL1, ULK3, CDKN1B, ZNF277, MAP3K3, NEK4, KIR2DL4, MAPKAPK5, RBL1, CDK6, ID2, SMC5, ECRG4, CDKN2B, PRMT6, EEF1E1, MAP2K4, HMGA2, SIRT1, B2M, AKT3, HLA-G, SPI1, MAP2K3, ZMPSTE24, MAPK9, CDKN1A, ING2, H2AX, ZKSCAN3, PLA2R1, HMGA1, PRKCD, BCL6
Column: 13059_2024_3426_MOESM2_ESM.xlsx-GO_0090398-symbol

Genes (89): NRG1, MAP2K3, CCND1, RRAS, SERPINE1, COL1A2, PEA15, RBL2, CDKN2A, ALDH1A1, FN1, IGFBP1, CDKN2D, SMURF2, MDM2, CCN2, CDKN2B, IRF5, IGFBP4, ESM1, ID1, SPARC, IGFBP2, NDN, COL3A1, SMPD1, RGL2, IGFBP6, RAB13, HPS5, F3, GUK1, CDC25B, RAB31, OPTN, CCNB1, FILIP1L, NME2, BMI1, LDB2, MAP1LC3B, IGSF3, TP53, EGR1, ALDH1A3, RABGGTA, IRF7, TNFAIP2, CREG1, IFNG, THBS1, IGFBP3, CITED2, CDKN1A, E2F4, HTATIP2, S100A11, HSPA2, RHOB, RAC1, IFI16, TNFAIP3, EIF2S2, CDKN1C, CXCL14, SOD1, AOPEP, HBS1L, TES, RAB5B, SERPINB2, ING1, IGFBP7, CYP1B1, MARCKS, IGFBP5, GSN, LAMA1, TFAP2A, STAT1, CD44, TGFB1I1, MMP1, ISG15, CCN4, CLTB, CRYAB, TSPYL5, VIM
Column: 13059_2024_3426_MOESM2_ESM.xlsx-FRIDMAN-symbol

Genes (125): ITGA2, MMP13, SERPINB4, TNFRSF1A, BMP2, CCL24, SERPINE1, HMGB1, C3, TIMP2, IL6, EDN1, IGFBP6, PLAT, CXCL1, CXCR2, CCL20, CCL4, MIF, IL15, IL7, ETS2, CD9, HGF, IL13, MMP9, CXCL12, PIGF, MMP3, ESM1, CSF2RB, CXCL8, ITPKA, MMP2, IL1A, ANG, TNF, LCP1, EREG, SERPINE2, ANGPT1, CTNNB1, CCL26, INHA, SEMA3F, JUN, VEGFA, NAP1L4, AREG, CSF1, PGF, TNFRSF10C, CTSB, IL10, PECAM1, CST4, TUBGCP2, CCL3, CCL2, CCL13, KITLG, IGFBP3, DKK1, MMP14, IL2, PLAUR, TNFRSF1B, CXCL16, AXL, CCL7, PAPPA, VGF, CCL8, PTGES, CCL3L1, CXCL10, FGF1, CXCL3, SPP1, ANGPTL4, CXCL2, GEM, MMP10, WNT16, CD55, FAS, CCL5, IL32, RPS6KA5, SELPLG, ICAM3, MMP1, SCAMP4, FGF2, EGFR, EGF, NRG1, CCL1, IGFBP7, CCL16, IL6ST, IGF1, FGF7, SPX, BMP6, PLAU, PTBP1, WNT2, TNFRSF11B, IL1B, ACVR1B, IGFBP1, ICAM1, IL18, PTGER2, MMP12, IGFBP2, CSF2, VEGFC, GMFG, IQGAP2, IGFBP4, GDF15, BEX3, IGFBP5
Column: 13059_2024_3426_MOESM2_ESM.xlsx-SenMayo-symbol

Genes (277): XAF1, CDKN2B, STAT5B, WNT16, CTNNAL1, TFAP4, SOD1, VENTX, CKB, RSL1D1, ADCK5, SUPT5H, NOX4, HSPA5, MATK, ENDOG, NINJ1, IRF7, MAP2K3, RAD21, SIRT6, MYC, TOP1, ITPK1, WT1, IGFBP5, HJURP, SOX5, DGCR8, PMVK, STK40, NEK4, DLX2, PEBP1, TGFB1I1, TNFSF13, EPHA3, BLVRA, MOB3A, MAP2K1, IGFBP1, RUVBL2, TXNIP, NFE2L2, ID4, AURKA, GLB1, G6PD, DPY30, CCN1, ITPKB, HDAC4, NEK1, TBX2, MAPKAPK5, NUAK1, PRKCD, CSNK1A1, RB1, EWSR1, DHX9, LIMA1, PSMD14, TLR3, SIRT1, IFNG, PRKCH, MAP2K2, SERPINE1, ALOX15B, CDK4, BCL6, CDKN1B, CDKN1A, FOXO3, MAP2K6, KCNJ12, WNT2, PSMB5, POT1, SYK, ITGB4, CDKN1C, TP53, MAGOHB, CIP2A, PML, DDB2, SMG1, CDK6, KL, RPS6KA6, PRMT6, ZNF148, SREBF1, NR2E1, LEO1, IGFBP6, MAD2L1, DEK, TERT, CXCL1, IRF5, AKR1B1, LATS1, FOXM1, SMARCA4, SENP7, GAPDH, POU5F1, CDKN2AIP, LIMK1, RNASEL, HSPB2, EHF, SLC16A7, AKT1, FXR1, NEK6, NDRG1, PATZ1, MCL1, PBRM1, AXL, MAPK12, PIAS4, SFN, VEGFA, PROX1, ID1, TYK2, AAK1, MECP2, SGK1, CBX7, PRPF19, TRPM8, EZH2, KDM5B, HRAS, CDK18, SMARCB1, SP1, CPEB1, HDAC1, YAP1, MAGEA2, KDM4A, CAV1, SMURF2, SOX2, YPEL3, SPIN1, TRIM28, MYLK, MORC3, BRAF, GRK6, ACLY, HEPACAM, TMSB4X, ITSN2, GNG11, MAP3K7, KSR2, FBXO31, SOCS1, CENPA, PDIK1L, WWP1, TP63, PPM1D, BRCA1, BTG3, BHLHE40, BAG3, CAVIN1, GKN1, SELENOH, AGT, NADK, MAP4K1, WRN, IL1A, ING1, CBX8, ABI3, NOTCH3, RAF1, CDKN2A, CCND1, RBX1, SLC13A3, PPM1B, SNAI1, PDPK1, FOS, TACC3, GATA4, MAPK14, SPOP, IRF3, PIK3R5, ASPH, CDK2AP1, BRD7, TPR, PAK4, PDCD10, MMP9, CHEK1, SIX1, PNPT1, FASTK, OTX2, PIK3C2A, ATM, DUSP16, HIVEP1, MXD4, SRSF1, CDK1, SENP2, E2F1, AR, CXCL8, ERRFI1, MAP3K6, PEX19, ING2, MAST1, IGFBP3, NANOG, TFDP1, ETS1, MDH1, SRC, SENP1, SORBS2, SIN3B, PKM, P3H1, MARCHF5, BLK, USP1, CSNK2A1, STK32C, TNFSF15, ATF7IP, UBTD1, PLA2R1, MAGOH, PTTG1, NTN4, SIK1, HK3, HMGB1, ARPC1B, ASF1A, DUSP3, MCRS1, RBP2, CEBPB, DHCR24, TXN, PCGF2, TERF2, MAP2K7, MVK, ZFP36, PIM1, PDZD2, ZMAT3, BMI1, ETS2, RUNX1, LGALS3
Column: 13059_2024_3426_MOESM2_ESM.xlsx-CellAge_Senescence_Genes-Symbol

Paper: PMC11546560
